Gene lists read by software from the paper's tables and supplementary files (Rummagene). Names were converted to human gene symbols, whatever the organism studied; row order is not kept.

Genes (8): DCAF13, FAM163A, GPR18, LRP10, PVRIG, S100A9, SGCB, TNNI3K
Column: peerj-07-6548-s003.xls-Sheet1-Select_Genes
Caption: Co-expression gene with the 8 genes in TCGA and GEO dataset  Click here for additional data file

Genes (696): ABCD2, ABI3, ACAP1, ACTL6B, ADA2, ADAM7, ADAM8, ADAMDEC1, ADAP2, ADCY7, ADGRE1, ADGRE2, ADGRG5, ADORA3, AGAP2, AGO2, AIF1, AIM2, AKNA, AOAH, APOBEC3C, APOBEC3D, APOBEC3G, APOBEC3H, APOBR, ARHGAP15, ARHGAP25, ARHGAP30, ARHGAP9, ARHGDIB, ARL11, ARRDC5, ASB2, ATIC, ATP1A3, ATP2A3, ATP6V1C1, ATP6V1H, AZIN1, BANK1, BASP1, BCAT1, BCL11B, BCL2A1, BIN2, BMPR2, BOP1, BRIX1, BTK, BTLA, BYSL, BZW2, C11orf21, C16orf54, C1QA, C1QB, C1QC, C1orf162, C8orf33, C8orf76, CALHM6, CALY, CAMK4, CARD11, CARMIL2, CCDC181, CCDC86, CCDC88B, CCL19, CCL4, CCL5, CCND2, CCR1, CCR2, CCR4, CCR5, CCR7, CCRL2, CCT2, CCT3, CCT5, CCT6A, CD101, CD160, CD180, CD19, CD1C, CD2, CD200R1, CD226, CD244, CD247, CD27, CD28, CD300A, CD300LF, CD33, CD37, CD38, CD3D, CD3E, CD3G, CD4, CD40LG, CD48, CD5, CD52, CD53, CD6, CD69, CD7, CD70, CD72, CD74, CD79A, CD79B, CD80, CD84, CD86, CD8A, CD8B, CD96, CDC123, CELF2, CERKL, CFP, CHCHD7, CHI3L2, CHRAC1, CHRM2, CHST2, CIITA, CKM, CLCF1, CLEC10A, CLEC12A, CLEC2B, CLEC4A, CLEC4E, CLEC7A, CLEC9A, CMKLR1, CMSS1, CNNM3, COMMD5, COPS5, CORO1A, COTL1, COX6C, CPNE5, CPSF1, CR1, CRTAM, CRYBA2, CSF2RB, CST7, CTLA4, CTSW, CXCL13, CXCL9, CXCR3, CXCR4, CXCR5, CXCR6, CYBB, CYC1, CYRIB, CYTH4, CYTIP, DAPP1, DCANP1, DEF6, DENND1C, DERL1, DGKA, DNAL1, DOCK10, DOCK2, DOCK8, DOK2, DOK3, DPEP2, DPP6, DSCC1, DUSP2, DYNC1H1, E2F5, EBAG9, EBI3, EEF1D, EFHC2, EIF3E, EIF3H, ELAPOR1, ELOC, EMB, EMC2, EMILIN2, EMP3, ENY2, EOMES, EPB41L3, ERMN, EVI2A, EVI2B, EXOC5, EXOSC4, FAM78A, FAM91A1, FARSB, FASLG, FBXL6, FCER1G, FCER2, FCGR1A, FCMR, FCN1, FCRL3, FCRL5, FCRL6, FERMT3, FGD2, FGD3, FGL2, FGR, FLI1, FLT3, FMNL1, FPR1, FPR3, FTL, FUT7, FUT9, FYB1, G6PD, GAB3, GAD2, GATA3, GBP4, GBP5, GCM2, GCSAM, GFUS, GHR, GIMAP1, GIMAP4, GIMAP5, GIMAP6, GIMAP7, GLIPR2, GMFG, GNA15, GNG2, GNGT2, GNL3, GPAA1, GPATCH4, GPR132, GPR171, GPR174, GPR18, GPR55, GPR65, GPR68, GPR84, GPSM3, GRAP2, GRINA, GSDMD, GZMA, GZMB, GZMH, GZMK, GZMM, HACD4, HAPLN3, HAVCR2, HCAR2, HCK, HCLS1, HCST, HGH1, HK3, HOXB8, HSF1, HSPD1, HVCN1, ICAM1, ICOS, IDO1, IFI27L2, IFNG, IGSF6, IKZF1, IKZF3, IL10, IL10RA, IL12RB1, IL15RA, IL16, IL18BP, IL18RAP, IL1B, IL21R, IL2RA, IL2RB, IL2RG, IL4I1, IL7R, IMPDH1, INPP4B, INPP5D, INSM1, INTS6L, INTS8, IPCEF1, IQSEC1, IRAG2, IRF1, IRF4, ITGA4, ITGAX, ITGB2, ITK, ITM2A, ITPRIPL1, JAK3, JAKMIP1, JAKMIP2, JCHAIN, KCNA3, KCNJ10, KCNK3, KCNN4, KHDRBS2, KLHL6, KLRB1, KLRC3, KLRD1, KLRG1, KLRK1, KNL1, KRT35, LAG3, LAIR1, LAPTM5, LAT, LAX1, LCK, LCP1, LCP2, LGALS2, LILRB1, LILRB2, LILRB3, LILRB4, LIMD2, LPXN, LRP1B, LRRC14, LRRC25, LRRK1, LSP1, LST1, LTA, LTB, LTBP1, LY75, LY86, LY9, LY96, LYAR, MAF1, MAGEL2, MAL, MAP4K1, MCOLN2, MED30, MEI1, METTL1, MFNG, MICAL1, MLC1, MMP14, MMP25, MNDA, MPEG1, MPLKIP, MRPL13, MRPL15, MRPS28, MRTO4, MS4A1, MS4A6A, MS4A7, MSTN, MTDH, MTERF3, MYC, MYO1F, MYO1G, NBEAL2, NBN, NCF1, NCF4, NCKAP1L, NCOR2, NCR3, NDUFAF6, NDUFB9, NEUROD1, NFAM1, NIBAN3, NIFK, NIN, NKG7, NLE1, NLRC3, NLRC4, NLRC5, NME1, NOP16, NOP2, NOP56, NOP58, NPM1, NRROS, NSMCE2, NTAQ1, NTN3, NUDCD1, NXPE3, NXPH4, OSM, OTOF, P2RX1, P2RY10, P2RY13, P2RY6, PABPC1, PABPC3, PARP15, PARVG, PBX4, PCED1B, PDCD1, PDCD1LG2, PDE6G, PEX2, PIK3CD, PIK3CG, PIK3R5, PILRA, PIM2, PKD2, PLA2G2D, PLA2R1, PLAC8, PLAUR, PLCB2, PLEK, PLEKHO1, PLEKHO2, PLTP, POLR2K, POP1, POU2AF1, POU2F2, POU3F3, PPP1R16B, PRDM1, PRDM8, PRF1, PRKCB, PRKCH, PRKCQ, PRR7, PSTPIP1, PTDSS1, PTGDR, PTGER2, PTGER4, PTK2, PTPN22, PTPN6, PTPN7, PTPRC, PTPRCAP, PUF60, PUS1, PVRIG, PYCR3, PYHIN1, RAB2A, RAB33A, RAB39B, RAB3IL1, RAC2, RAN, RARS1, RASAL3, RASGRP1, RASSF2, RBIS, RBM45, RCSD1, REC8, RGL4, RGS10, RGS18, RHOH, RIPK2, RIPK3, RIPOR2, RLN2, RMDN1, RNASE1, RNASE6, RNF139, RPL30, RPL7, RPL8, RRP12, RRP9, RRS1, RUBCNL, RUNDC3A, RUNX2, RUNX3, RUVBL1, S100A11, S100A4, S100A8, S1PR4, SAMD3, SAMD9L, SAMSN1, SASH3, SCG3, SCGB1D1, SCIMP, SCN3B, SCRIB, SDC3, SELL, SELPLG, SEMA3D, SEMA4A, SEMA4D, SEPTIN1, SERPINB13, SEZ6L, SH2D1A, SH2D2A, SH3BP1, SHARPIN, SIDT1, SIGLEC1, SIGLEC10, SIGLEC14, SIGLEC5, SIGLEC7, SIGLEC9, SIK2, SIRPG, SIT1, SLA, SLA2, SLAMF1, SLAMF6, SLAMF7, SLAMF8, SLC13A1, SLC16A3, SLC1A5, SLC24A4, SLC25A32, SLC25A53, SLC52A2, SLC7A7, SLC8A1, SLC9A9, SLFN12L, SNAI3, SNX20, SOWAHD, SP140, SPATA18, SPI1, SPICE1, SPN, SPOCK2, SRGN, SRXN1, SSB, ST6GALNAC4, ST8SIA1, ST8SIA4, STAB1, STAP1, STAT1, STAU2, STIP1, STK10, STK17B, STK3, SUSD6, SYK, SYTL1, SYTL3, TAGAP, TARP, TASL, TATDN1, TBC1D10C, TBX21, TBXAS1, TCL1A, TERF1, TESPA1, TFEC, THEMIS, THEMIS2, TIFAB, TIGD5, TIGIT, TIPE2, TKT, TLR10, TLR8, TMC8, TMEM165, TMEM68, TMEM70, TMEM71, TNF, TNFRSF13B, TNFRSF13C, TNFRSF17, TNFRSF18, TNFRSF8, TNFSF13B, TNFSF8, TOP1MT, TRAF1, TRAF3IP3, TRAM1, TRAT1, TREM1, TRERF1, TRIM16, TRPC7, TRPM2, TSPAN32, TTC16, TWSG1, TYROBP, TYW2, UBASH3A, UBE2V2, UCK2, UCP2, UNC13D, UQCRB, UTP23, VAV1, VILL, VIRMA, VPS28, WARS1, WAS, WASHC5, WDFY4, WIPF1, WNT10A, XCL2, YBX1, YWHAZ, ZAP70, ZBED2, ZBP1, ZBTB32, ZCCHC18, ZFAND1, ZFTRAF1, ZNF16, ZNF251, ZNF460, ZNF683, ZNF696, ZNF7, ZNF706, ZNF707, ZNF80, ZNF831, ZNRF4
Column: peerj-07-6548-s003.xls-Sheet1-differ
Caption: Co-expression gene with the 8 genes in TCGA and GEO dataset  Click here for additional data file

Paper: PMC6431139
